Source: Rummagene, which extracts columns of genes from supplementary tables. Genes are given as human symbols even where the study used another organism, and not in the table's order.

Genes (607): NUTM2A, OLIG2, IL6ST, SET, PRDM16, HOXA11, TCF3, TLX3, BRAF, CUX1, GPHN, ALDH2, PHF6, HRAS, TRIM27, PTCH1, MLLT6, MNX1, RAF1, NDRG1, HOXD11, FANCA, RMI2, PHOX2B, PAX3, PREX2, ROS1, NCOA2, ZCCHC8, LHFPL6, SDHAF2, FOXP1, SALL4, AFF3, SPEN, BRD4, POU5F1, BCL11A, NFKB2, MYCN, LMO2, BCL9L, BCOR, RARA, BRIP1, LEF1, STIL, DCTN1, FANCE, DDIT3, PML, NR4A3, H3C2, FES, SBDS, KNL1, FUS, RALGDS, PPFIBP1, ATP2B3, PDCD1LG2, FBXO11, HSP90AA1, VHL, RPL5, FH, LASP1, ZNF384, NIN, NBN, NUTM2B, NF2, SMARCE1, FANCD2, ARHGEF12, RPL10, IL2, SETD2, TBX3, LCP1, RET, CCND1, GATA3, DNMT3A, NTRK1, CDC73, PPP6C, PIM1, DDX5, IDH1, ZNF521, ABI1, MSH2, FBXW7, FIP1L1, CHCHD7, RUNX1T1, NCOA1, BTG1, CBFB, COL2A1, PTPN11, PDGFRB, PBX1, PLCG1, LMNA, LSM14A, SPOP, SEPTIN6, MYCL, BRD3, RPN1, SDHB, ACKR3, CDK4, AKT1, STAT5B, ETV5, RAD51B, RSPO2, BCL9, FANCC, NPM1, TNFRSF14, WIF1, SUZ12, WRN, PIERCE2, FOXA1, BCL11B, BLM, MAF, PTEN, IKZF1, HERPUD1, SNX29, NT5C2, SSX1, RAC1, EXT2, REL, PMS2, ATRX, ACVR2A, KMT2C, HOOK3, PWWP2A, NCOA4, NUP98, AXIN1, MUTYH, IL21R, CANT1, KLF6, ERCC4, LRP1B, FHIT, NUP214, HNRNPA2B1, EP300, CLP1, WWTR1, AXIN2, PPARG, MYC, ELL, RAP1GDS1, SMO, KLF4, PBRM1, BUB1B, AMER1, MTOR, RUNX1, SRSF3, NFATC2, RPL22, MYOD1, PPM1D, RANBP2, HMGA1, IKBKB, CDKN1B, TTL, ASXL1, SHTN1, RB1, CD74, CBL, NSD3, NFIB, PRF1, UBR5, GNA11, TRIP11, BMPR1A, DDX10, SMAD3, SMARCB1, MAP3K1, DDB2, MUC1, ATM, PTPRB, PLAG1, SRGAP3, GOLGA5, FANCF, TFG, GOPC, GAS7, SEPTIN9, PIK3R1, DEK, EZH2, IGL, SFPQ, ARID2, CCNB1IP1, CCND3, CACNA1D, NAB2, PTK6, CSF3R, B2M, LMO1, HEY1, TET2, FGFR3, CD79B, FGFR4, SFRP4, ARNT, EML4, MSI2, GRIN2A, XPC, CHIC2, THRAP3, FAT1, CASP8, GPC3, SDHC, KIT, ERC1, MLF1, QKI, CALR, TRIM24, DDX3X, ATR, NACA, APC, CCNE1, NRG1, CLTCL1, IDH2, ERCC5, SS18, SMARCA4, AKAP9, OMD, FOXO1, FCRL4, PAX5, TET1, IGK, CNTRL, PCSK7, FSTL3, ASPSCR1, GATA2, HLF, KDM5C, KCNJ5, LCK, CCDC6, CDK6, ALK, BCL3, PRKAR1A, NOTCH1, RBM10, MSH6, SPECC1, BAP1, FOXO4, TCF7L2, CREB3L2, CHEK2, SYK, SETBP1, MALT1, RBM15, XPO1, EWSR1, MDM2, MAP2K1, CAMTA1, FLCN, PTPRT, KRAS, CEP89, PPP2R1A, MAML2, CDKN2C, PIK3CA, CRTC1, ERCC3, MAP3K13, HOXD13, PRCC, SOCS1, SDC4, PALB2, TFE3, KAT6A, FLT4, KTN1, USP6, PTPRK, FOXO3, EPAS1, H3-3B, NF1, MAX, SSX2, AFDN, TCEA1, TP63, HOXA13, NFKBIE, JUN, GMPS, PICALM, TSHR, CBFA2T3, FAM131B, MYB, MLLT1, CIC, USP8, AR, MSN, ARID1B, GATA1, TSC2, TPM4, CIITA, ETV6, ZMYM2, ERBB4, EPS15, BRCA1, LIFR, PCM1, NCKIPSD, ITK, PDGFB, JAK3, MRTFA, CARS1, IL7R, ERCC2, BCL2, DDX6, MLH1, TPM3, CTNNB1, KDR, TRB, RECQL4, HOXC11, FOXL2, CD79A, BCL10, RANBP17, CRLF2, EXT1, SRSF2, CREBBP, SEPTIN5, TFRC, ZFHX3, YWHAE, SDHD, MECOM, MTCP1, CREB3L1, PDGFRA, POU2AF1, CTCF, STAT6, FAT4, CLIP1, TCF12, JAK2, PSIP1, STRN, RNF43, DNAJB1, H3-3A, CREB1, ETNK1, XPA, P2RY8, SMAD2, FAS, BTK, TENT5C, FGFR2, SLC45A3, SUFU, NRAS, HIP1, LRIG3, PMS1, TAF15, KAT6B, COL1A1, MEN1, TMEM127, CDX2, NCOR2, PAFAH1B2, SLC34A2, DNM2, ELK4, ATF1, WAS, NSD1, ELN, TRA, STAG2, BCR, TERT, STAT3, CEBPA, DICER1, PRDM1, H4C9, NONO, PATZ1, NTRK3, CEP43, WT1, MAPK1, SS18L1, BIRC3, TFPT, ETV1, TRRAP, RSPO3, CNOT3, TFEB, MED12, ABL2, KMT2D, RHOA, KEAP1, ACSL6, CHD4, TMPRSS2, JAZF1, EIF4A2, BCL6, ARID1A, ARHGAP26, HNF1A, POT1, MYH11, CDK12, ZBTB16, HMGA2, CLTC, STK11, SH3GL1, BRCA2, POLE, ATP1A1, MYD88, PRRX1, ATIC, CDH1, HOXC13, MITF, AKT2, BCL7A, FANCG, KDM6A, PER1, TOP1, HLA-A, NUTM1, FEV, NFE2L2, SOX2, CRTC3, TPR, CD274, RABEP1, LPP, MLLT11, RHOH, MAP2K4, FNBP1, ETV4, DAXX, TP53, TCL1A, CDH11, EBF1, MYH9, CYLD, CDKN2A, TRIM33, ZRSR2, TGFBR2, FLI1, SF3B1, KIAA1549, LYL1, ELF4, PDE4DIP, MET, AFF1, EZR, SRC, IGH, TNFRSF17, MDM4, ACSL3, GNAQ, ESR1, FUBP1, ZNF331, CBLB, LZTR1, NKX2-1, U2AF1, ERBB2, SSX4, ERBB3, HSP90AB1, DDR2, EGFR, TLX1, COX6C, ABL1, MLLT10, APOBEC3B, NOTCH2, PAX8, EIF3E, NCOR1, FCGR2B, TSC1, RNF213, MPL, SMARCD1, TNFAIP3, CARD11, PAX7, MYO5A, TRAF7, KDSR, VTI1A, AFF4, NSD2, TAL2, IRF4, MAP2K2, MLLT3, FLT3, TAL1, SH2B3, WDCP, SND1, DROSHA, JAK1, KMT2A, KDM5A, RAD21, KIF5B, KLK2, BCORL1, ACVR1, MN1, PTPN13, TRD, SDHA, PTPRC, GNAS, NUMA1, MAFB, CBLC, CNBP, ECT2L, ERG, HIF1A, PRKACA, FGFR1, CCND2, HOXA9, CXCR4, SMAD4, TBL1XR1
Column: 12859_2022_4788_MOESM3_ESM.xls-Sheet2-Additional_file_3_The_known_driver_gene_lists_used_in_this_work
Caption: is considered to be the best trade-off between sensitivity and specificity. This list contains **3**  Additional file3. The known driver gene lists used in this work

Genes (289): CDC73, PCBP1, RHEB, KRAS, TP53, NOTCH1, EGFR, PPP2R1A, PIK3CB, MATK, PRKCD, NCOR2, BLTP3B, DNMT3A, NFE2L2, LUM, AXIN2, TSC2, AKAP9, SF3B1, CASP8, TBL1XR1, MED12, AK9, VHL, MLLT3, NUP93, SMAD2, SMAD4, MDC1, CSDE1, KDM5C, NEDD4L, CCAR1, RBMX, SETD2, EIF4A2, NLRP3, JAK2, LYN, CRTC3, MEF2A, MED13, FLT3, CIC, WRN, MSN, LEPR, CDKN1B, GNAS, KEAP1, TPR, ZNF91, SGK1, ESR1, CTCF, TOP3A, CDKN2A, SMARCA4, SYNE1, NPM1, RPSA2, RAD21, AR, CUL1, NIN, MTOR, AMPH, BUB1B, PHLDA1, KDM6A, EWSR1, PTPN11, EEF1A1, DICER1, PTEN, ARHGEF6, LIFR, MYH9, ZFP36L2, SOS1, EZH2, ATRX, KIT, NONO, ABCB1, CARM1, TRIP11, CDH1, FOXA1, ASXL1, CYLD, EP300, CTTN, TAF1, ACVR1B, RANBP3, ARID1A, POTEF, DOCK2, TRIM7, MAP3K4, ZNF132, TOM1, RHOA, PBRM1, CCND1, H3-5, PSEN1, HRAS, RANBP2, FES, CTNND1, AARS2, FN1, PIK3CG, LRRK2, PCM1, FBXW7, ASPM, ERBB2, KMT2C, HLA-A, KMT2A, TP53BP1, PRPF8, NUMA1, SPOP, SUZ12, TCF7, STK11, ZNF814, BLTP1, AKT1, CFH, MN1, STAG2, PLEC, BCOR, PIP5K1A, ATM, CDKN1A, CHD8, ZNF300, NCOA3, MYB, MAST2, IRS2, ADAM10, IDH2, APAF1, CRTC1, FOXA2, TNFRSF10C, ATR, BRCA1, FGFR2, CAD, KIFC3, CDK12, RPGR, ARHGAP35, GNAI1, B2M, CLTCL1, MST1, ADCY1, MECOM, ERBIN, NBPF10, ZNF844, RNF213, PABPC1, TFDP1, SPATA6, ITGA6, ARID2, TET2, AJUBA, TBX3, CLIP1, APC, RPL5, SPEN, ERCC2, LZTR1, BARD1, SMC3, GOLGA5, TCF12, NUP214, ANAPC1, AHNAK2, GPHN, WT1, PHF6, DHX9, PLCG1, CTNNB1, GTF2H1, CHEK2, KMT2D, RB1, GOT2, NSD2, CDKN2C, BRCA2, COL18A1, NRAS, MMP2, HLA-B, MAP3K1, HMGXB4, DMD, RAC1, ZMYM2, RNF43, CBFB, STAT3, SOX17, NF1, ANKRD12, MAX, KALRN, MAP3K3, ARHGAP32, CHD4, FBXO11, MED17, ZFP36L1, HSP90AB1, IDH1, BCLAF1, BRAF, ELF3, CAST, SMC1A, PIK3CA, NR1H2, RPL22, TXNIP, RUNX1, MAPK8IP1, CREB1, HGF, NUP98, HUWE1, PDGFRA, ARID5B, NEB, AFDN, LCP1, FANCA, MLLT10, NSD3, LPP, SIN3A, MAP2K4, PIK3R1, TRIO, NR4A2, ATG13, RXRA, ZFHX3, TGFBR2, BLM, RASA1, HSPA8, NCOR1, ABL1, METTL14, CEBPA, TUBA1A, TGIF1, FGFR3, U2AF1, NCOA4, BAP1, ADORA2A, GATA3, NSD1, DDX5, NAV3, GPS2, CLTC, TCF7L2, PRKAR1A, FBN2, TJP2
Column: 12859_2022_4788_MOESM3_ESM.xls-Sheet2-Unnamed_1
Caption: is considered to be the best trade-off between sensitivity and specificity. This list contains **3**  Additional file3. The known driver gene lists used in this work

Genes (99): HRAS, CTNNB1, MAP2K4, KIT, EP300, CREBBP, NF2, TSC2, EGFR, GATA3, PTCH1, AKT2, FGFR2, MSH6, RNF43, MDM4, AMER1, STK11, KDR, SMAD4, SOCS1, ALK, BRCA2, NOTCH2, ATM, HNF1A, VHL, FBXW7, DICER1, RET, BAP1, PDGFRA, PAX5, CARD11, ABL1, TSHR, MAP2K1, KRAS, MYC, AKT1, APC, FLT3, NKX2-1, MEN1, BRCA1, PIK3R1, MYD88, PTEN, GNAS, TRAF7, TERT, CEBPA, SOX2, MSH2, MAX, WT1, REL, FGFR3, KMT2A, SETD2, CYLD, TSC1, SMARCA4, NOTCH1, IDH1, SMARCB1, NRAS, PIK3CA, STAT3, MITF, MYCL, MET, CDKN2C, PRKAR1A, NFE2L2, MLH1, GNA11, TNFAIP3, FAS, TET2, BCL6, NF1, CDKN2A, SUFU, GNAQ, AXIN1, BRAF, CDH1, EZH2, MDM2, SMO, KDM6A, RB1, TP53, MYCN, CCNE1, ERBB2, MAP2K2, JUN
Column: 12859_2022_4788_MOESM3_ESM.xls-Sheet2-Unnamed_2
Caption: is considered to be the best trade-off between sensitivity and specificity. This list contains **3**  Additional file3. The known driver gene lists used in this work

Genes (124): IDH1, AXIN1, MAP2K1, DNMT1, IDH2, STAG2, RB1, PAX5, SMO, WT1, PTPN11, DNMT3A, STK11, KRAS, SETD2, ACVR1B, U2AF1, FLT3, MET, NOTCH1, MEN1, CBL, CYLD, ERBB2, JAK1, KLF4, CDH1, FBXW7, BAP1, BRCA1, EZH2, NCOR1, TSC1, GNA11, MSH6, MAP3K1, BRCA2, NF2, MED12, PIK3R1, SMAD4, GNAQ, H3C2, GNAS, PRDM1, SETBP1, HNF1A, CREBBP, RNF43, CRLF2, FGFR2, EP300, ARID1B, FGFR3, PTEN, SF3B1, ARID1A, MPL, CTNNB1, APC, CDC73, SRSF2, AKT1, BCL2, BRAF, ARID2, ABL1, RET, JAK2, DAXX, JAK3, SMARCA4, KDM5C, B2M, CSF1R, SMAD2, GATA3, AR, PDGFRA, ATM, NOTCH2, NF1, CDKN2A, PHF6, SOCS1, BCOR, PIK3CA, ASXL1, FOXL2, GATA1, ATRX, TP53, H3-3A, EGFR, KIT, SOX9, GATA2, CARD11, NFE2L2, PTCH1, MYD88, MLH1, MSH2, CASP8, CEBPA, HRAS, SMARCB1, SPOP, ALK, KDM6A, FUBP1, VHL, NPM1, RUNX1, PPP2R1A, AMER1, TSHR, CIC, TNFAIP3, TRAF7, PBRM1, KMT2C, NRAS, TET2
Column: 12859_2022_4788_MOESM3_ESM.xls-Sheet2-Unnamed_3
Caption: is considered to be the best trade-off between sensitivity and specificity. This list contains **3**  Additional file3. The known driver gene lists used in this work

Genes (739): PIK3CG, NSD1, IRF4, MYCN, PTEN, SMARCD1, KDSR, BTK, SPOP, FCGR2B, PABPC1, CARS1, NOTCH1, STAG2, ARHGEF6, PIK3R1, RAD51B, ZNF331, ETV6, APOBEC3B, ARHGAP35, GOLGA5, RET, SOX2, PIERCE2, ZBTB16, ACVR1B, KIT, LMNA, COX6C, AKT2, CD79A, PTCH1, EWSR1, TSC2, ARID2, TET1, GATA3, MSH2, RAC1, EP300, NBN, PDGFB, PREX2, CHD4, FLCN, SRGAP3, TCEA1, LPP, MAF, EPAS1, AXIN2, DMD, H3-3B, WRN, BCL7A, MSN, FAT4, ATRX, CHD8, POLE, BCL6, ATP1A1, SLC45A3, ETNK1, KAT6B, CDK6, RUNX1T1, BARD1, SMAD4, PHF6, MLLT10, ATR, RANBP2, LCK, DNMT1, IGL, CNOT3, NSD2, SMC1A, ACVR2A, SMARCE1, NUTM1, GAS7, CBLB, EXT2, CIC, AKT1, MLLT6, NAB2, POU5F1, PCBP1, VTI1A, DICER1, PTPRB, VHL, LUM, LEF1, MAPK1, PTPN11, NSD3, TCL1A, CIITA, WAS, SPEN, EGFR, SDHA, TNFRSF10C, PAX7, MECOM, NF1, BRD3, HRAS, TRIM7, KAT6A, OMD, TFG, THRAP3, SDC4, CBFB, NFKBIE, ZCCHC8, MYOD1, MYB, NR4A3, TBL1XR1, PIK3CB, ZNF300, H3C2, TFRC, NCOR2, RBM10, STAT3, SDHD, FEV, CRTC3, HOXA9, FUBP1, MAP3K1, ATP2B3, RSPO3, NFIB, SNX29, FH, BUB1B, MAP2K1, KMT2A, SYNE1, CBLC, RAF1, HOOK3, CDC73, FOXL2, CALR, RARA, RNF43, MED13, TRAF7, BCL11A, IL7R, MYH9, SF3B1, LIFR, PSIP1, AMPH, HMGA1, CTNND1, PLEC, PATZ1, ERG, MEF2A, ATF1, HUWE1, TUBA1A, TCF7L2, SDHAF2, HOXC13, DHX9, CHCHD7, ARHGAP32, HOXA13, FANCA, ERBIN, RANBP3, SALL4, ERCC4, RBM15, GATA1, TP53, NONO, ELK4, ECT2L, EIF3E, PAX8, CLIP1, NAV3, ABL1, TRIM24, GNAQ, IL2, CCND3, HEY1, NCOA3, MYH11, ELN, EZR, MTOR, HMGA2, MUTYH, ELF4, SEPTIN5, YWHAE, NTRK3, PTPRK, FGFR3, WWTR1, RPL22, POTEF, DDX6, KDM6A, TRD, RPN1, BLM, CASP8, TSC1, AMER1, LHFPL6, TFDP1, PDGFRA, HOXA11, JAK1, SRSF3, TNFRSF17, NFE2L2, HIP1, ACVR1, PRKCD, CTNNB1, MLF1, NFKB2, NR4A2, KRAS, APAF1, CDH1, PLCG1, ETV1, PSEN1, STAT5B, EZH2, CREBBP, CLTCL1, CSDE1, NCKIPSD, FGFR1, MRTFA, AKAP9, BRCA2, MN1, SMAD2, PIP5K1A, PBX1, ALK, CYLD, SEPTIN9, HSP90AA1, MYC, FOXO1, GRIN2A, CARM1, HNRNPA2B1, NTRK1, CD274, FANCE, NUP98, KDR, FGFR4, PDGFRB, ELF3, BMPR1A, RABEP1, FHIT, PPP2R1A, LSM14A, DDB2, SBDS, ETV5, COL2A1, ESR1, CEP43, BLTP1, USP8, CDKN2C, ADCY1, KEAP1, CREB3L2, NUP93, DNMT3A, ARID5B, MLH1, ETV4, ZNF91, STAT6, TJP2, ZNF521, B2M, AARS2, BCL9, CCDC6, TLX3, TRIM33, AR, FAT1, ERCC2, HMGXB4, DAXX, KIFC3, FOXA2, GMPS, CUX1, AFF4, ARID1A, TPM3, LCP1, TAF1, PRF1, KIF5B, PPFIBP1, TFE3, ROS1, IDH2, HSPA8, ZNF132, BRD4, ARID1B, UBR5, OLIG2, CEP89, LRIG3, AK9, WDCP, XPC, ABL2, HNF1A, MLLT3, ACKR3, TGFBR2, KLF4, ABI1, TAL1, HLF, RECQL4, HIF1A, CHIC2, XPO1, MPL, NACA, EBF1, ITGA6, PRCC, RPSA2, FES, CTTN, TP63, BRAF, RAD21, TNFAIP3, NCOA2, EXT1, TRIP11, ARNT, CDH11, MAP2K4, FAS, SH2B3, AFF1, CD74, PPP6C, DDIT3, PPARG, CFH, GATA2, TRB, SUFU, SRSF2, BCORL1, SLC34A2, CSF1R, PRRX1, TRRAP, FLT4, SMO, GPS2, PMS2, NRG1, ARHGEF12, NLRP3, PRKAR1A, FOXA1, NEB, PER1, H4C9, CCND2, MED17, PTK6, IRS2, CUL1, ZNF384, SH3GL1, DEK, JAK3, RPGR, LMO2, EML4, ARHGAP26, PRKACA, CHEK2, FCRL4, SIN3A, ZRSR2, NDRG1, SSX4, TOP3A, TET2, CXCR4, MAP3K13, SMARCA4, MDC1, ADORA2A, NRAS, PCSK7, ZNF814, HOXC11, GPHN, CDK12, MAP3K3, WT1, TPM4, CDKN1A, H3-3A, MDM4, NCOA4, MYCL, PHLDA1, STRN, TBX3, GNAS, EPS15, NBPF10, PRDM1, FGFR2, LYN, ATM, MET, ACSL3, KCNJ5, RALGDS, FBN2, POU2AF1, P2RY8, ABCB1, RAP1GDS1, FN1, AFF3, MSH6, PICALM, POT1, BAP1, SGK1, PALB2, TNFRSF14, FOXO4, KLK2, FNBP1, FBXW7, NUTM2B, TGIF1, NPM1, HGF, GOT2, FOXO3, FANCD2, ADAM10, TP53BP1, COL18A1, ASXL1, PWWP2A, CAMTA1, CLP1, AHNAK2, SDHC, BCR, CDKN2A, SHTN1, LZTR1, FANCF, SETD2, RASA1, MTCP1, RPL10, BCLAF1, MAP2K2, DNAJB1, TFEB, SRC, TCF3, LRP1B, ANAPC1, NKX2-1, BCOR, ZNF844, CACNA1D, ATIC, AXIN1, CCND1, DOCK2, CREB1, BRIP1, ERCC3, TAF15, ASPM, NOTCH2, RMI2, AFDN, GPC3, ZFP36L1, GTF2H1, CBFA2T3, GNAI1, SDHB, TLX1, CD79B, MUC1, RPL5, PIM1, IDH1, KIAA1549, RB1, HSP90AB1, PAX3, CEBPA, ATG13, CRLF2, QKI, PTPRC, RHOH, SEPTIN6, CDX2, GNA11, CTCF, KMT2C, TCF12, TRA, NCOR1, ASPSCR1, NUMA1, ACSL6, SSX2, CDKN1B, PIK3CA, IGH, TTL, BCL9L, CAST, ELL, DROSHA, NR1H2, MST1, KMT2D, NEDD4L, CDK4, PRPF8, SOX9, TOP1, AJUBA, STIL, PBRM1, FBXO11, SPECC1, PRDM16, MATK, TRIO, CARD11, ZFP36L2, METTL14, TMPRSS2, IGK, MMP2, MYO5A, BLTP3B, MLLT1, DDX10, SND1, CSF3R, CNTRL, NT5C2, DNM2, CANT1, COL1A1, BCL11B, RHOA, ZMYM2, RANBP17, DDX5, SSX1, CAD, MAST2, JAK2, NUTM2A, KNL1, PTPRT, KDM5A, TMEM127, ZFHX3, MYD88, MSI2, FANCC, SUZ12, ERC1, GOPC, BRCA1, CRTC1, PMS1, RSPO2, MED12, RBMX, MAML2, HOXD11, MITF, FUS, U2AF1, ERBB2, KDM5C, SMARCB1, TCF7, RUNX1, H3-5, LYL1, TRIM27, MAFB, ERBB4, MAP3K4, SOX17, JUN, IL6ST, RXRA, CNBP, CBL, ERBB3, HLA-A, IKZF1, MDM2, KALRN, IL21R, HLA-B, SS18, FLT3, LRRK2, MAPK8IP1, FAM131B, REL, BCL10, WIF1, SETBP1, TERT, RHEB, TENT5C, SMC3, KLF6, SET, CCNB1IP1, SFPQ, TAL2, FSTL3, NIN, EIF4A2, NF2, FANCG, PAFAH1B2, MALT1, PML, LEPR, ALDH2, RNF213, SYK, USP6, PLAG1, FOXP1, HERPUD1, CCNE1, MAX, BTG1, ITK, LMO1, TOM1, CLTC, NCOA1, NFATC2, CCAR1, JAZF1, SPATA6, BCL3, DDR2, CREB3L1, BIRC3, DDX3X, TSHR, IKBKB, PCM1, ANKRD12, MLLT11, MNX1, TFPT, MEN1, FLI1, EEF1A1, PDE4DIP, LASP1, SMAD3, PAX5, PHOX2B, XPA, TXNIP, SOS1, TPR, ERCC5, SFRP4, PDCD1LG2, SS18L1, FIP1L1, KTN1, NUP214, DCTN1, BCL2, STK11, PPM1D, PTPN13, SOCS1, HOXD13, APC
Column: 12859_2022_4788_MOESM3_ESM.xls-Sheet2-Unnamed_4
Caption: is considered to be the best trade-off between sensitivity and specificity. This list contains **3**  Additional file3. The known driver gene lists used in this work

Genes (90): SOX17, SMARCD1, ZFHX3, PIK3CA, SOS1, ERBB3, DICER1, KMT2D, ZXDB, CCND1, ABL1, MAX, SMAD2, NONO, NTRK1, NF1, BCOR, FBXW7, PIK3R1, ABL2, SPOP, NSD1, SF3B1, MAP2K4, LZTR1, EIF1AX, ARID1A, ESR1, AKT1, RRAS2, TP53, RGS7, MDM4, PREX2, RHPN2, CTNNB1, RBM39, ATF7IP, NCOA1, MEN1, NIN, KMT2C, PLAG1, SMAD4, MTOR, ATM, NRAS, RNF43, NFE2L2, RUNX1, CHD4, CTCF, TP63, MYCN, PTEN, LRP1B, U2AF1, JAK1, MYH9, HOXA11, ZBTB16, TBX3, NOTCH2, NCOR2, ACVR1, PDGFRB, NOTCH1, CUX1, ING1, FOXA2, MYO5A, PTPRD, PPP2R1A, NCOR1, FGFR2, KRAS, POLD1, MECOM, PTPN13, ACVR2A, MYH11, MAP3K1, RB1, BRAF, NUMA1, PBRM1, FAT1, SALL4, USP6, SPEN
Column: 12859_2022_4788_MOESM3_ESM.xls-Sheet2-Unnamed_5
Caption: is considered to be the best trade-off between sensitivity and specificity. This list contains **3**  Additional file3. The known driver gene lists used in this work

Genes (39): PTEN, ARID1A, HRAS, FGFR2, FOXA1, RUNX1, AKT1, MAP3K1, ERBB3, MAP2K4, CASP8, GATA3, CTCF, TP53, FAT3, BRCA1, ABL2, PIK3R1, SMAD4, SF3B1, FBXW7, NCOR1, RB1, RGS7, ZXDB, PIK3CA, BRCA2, ERBB2, H3C2, NF1, KRAS, CDH1, KMT2C, TBX3, CDKN1B, CREBBP, NCOR2, PREX2, CBFB
Column: 12859_2022_4788_MOESM3_ESM.xls-Sheet2-Unnamed_6
Caption: is considered to be the best trade-off between sensitivity and specificity. This list contains **3**  Additional file3. The known driver gene lists used in this work

Genes (28): BRAF, WNK2, KMT2A, NRAS, TP53, ARID2, SMAD4, TGFBR2, PTEN, TRRAP, PPP2R1A, HRAS, DGCR8, SMARCA4, USP6, AKT1, SETBP1, KRAS, ABL2, CHEK2, EIF1AX, DNMT3A, TP63, ATM, KMT2C, CUX1, MAP3K1, USP9X
Column: 12859_2022_4788_MOESM3_ESM.xls-Sheet2-Unnamed_7
Caption: is considered to be the best trade-off between sensitivity and specificity. This list contains **3**  Additional file3. The known driver gene lists used in this work

Genes (20): ARID1A, MYH9, ACKR3, KRAS, FGFR1, PPP2R1A, BRCA1, ERG, BRCA2, PTEN, ERBB2, PIK3CA, TP53, RB1, NF1, CACNA1D, STAT5B, CDK12, KMT2A, NRAS
Column: 12859_2022_4788_MOESM3_ESM.xls-Sheet2-Unnamed_8
Caption: is considered to be the best trade-off between sensitivity and specificity. This list contains **3**  Additional file3. The known driver gene lists used in this work

Genes (28): ACSL3, MYC, TP53, NPM1, LRP1B, USP6, FLT3, SF3B1, ASXL1, NKTR, IDH1, KRAS, FAT4, DNMT3A, NF1, U2AF1, ZNF521, ELF4, IDH2, ZCRB1, GATA2, KIT, RUNX1, PTPN11, MTOR, TNC, USP8, MYH11
Column: 12859_2022_4788_MOESM3_ESM.xls-Sheet2-Unnamed_9
Caption: is considered to be the best trade-off between sensitivity and specificity. This list contains **3**  Additional file3. The known driver gene lists used in this work

Genes (53): MTOR, BCL9L, FBXW7, BCOR, BCL9, TP53, TBX3, APC, ARID1A, FAT4, MYH9, BRAF, SMAD2, ZFHX3, LRP1B, MTCP1, ARID1B, ATM, SOS1, PTPN11, MAP2K4, ERBB2, U2AF1, TGIF1, TCF7L2, TP63, PTEN, RNF6, GNAS, SMAD4, NRAS, ACVR2A, TEC, RNF43, RRAS2, PCBP1, MAP3K1, PIK3CA, KMT2C, SMARCA4, SPOP, USP44, NIN, EPHA3, SMAD3, SOX17, AMER1, CTNNB1, ERBB3, PTGER3, SOX9, KRAS, DUSP16
Column: 12859_2022_4788_MOESM3_ESM.xls-Sheet2-Unnamed_10
Caption: is considered to be the best trade-off between sensitivity and specificity. This list contains **3**  Additional file3. The known driver gene lists used in this work

Genes (31): CACNA1D, NFE2L2, NBEA, BRD7, ACVR2A, CTNNB1, SMARCA4, CDH11, CDKN2A, HNF1A, ARID2, DHX9, GMPS, ATM, IDH1, KMT2D, GNAS, NRAS, KEAP1, NF2, ARID1B, ARID1A, RB1, KRAS, BAP1, PIK3CA, AXIN1, TSC2, RPS6KA3, TP53, CDKN1A
Column: 12859_2022_4788_MOESM3_ESM.xls-Sheet2-Unnamed_11
Caption: is considered to be the best trade-off between sensitivity and specificity. This list contains **3**  Additional file3. The known driver gene lists used in this work

Genes (34): ACVR2A, TOP2A, KMT2D, MAP2K7, PRRX1, ARID2, PPP3CA, BMPR2, APC, CDH11, CASP8, PTEN, PIK3CA, ERBB2, SOHLH2, CTNNB1, BMPR1A, DCSTAMP, KRAS, ERBB3, SDC4, TP53, CDH1, RNF43, RHOA, FBXW7, ARID1A, BCOR, PRKCB, PRF1, CDKN2A, TRIM49C, SMAD4, NIN
Column: 12859_2022_4788_MOESM3_ESM.xls-Sheet2-Unnamed_12
Caption: is considered to be the best trade-off between sensitivity and specificity. This list contains **3**  Additional file3. The known driver gene lists used in this work

Genes (45): MAPK1, FBXW7, HRAS, FAM135B, RB1, FGFR3, MYH9, CYLD, KMT2C, HLA-A, ASXL1, BIRC6, CUL3, TRRAP, FAT3, PTGER3, CDKN2A, PTEN, KMT2D, LPAR4, B2M, NSD1, PIK3CA, ELL, CREBBP, NOTCH2, FAT1, RHOA, RASA1, KIF5B, LRP1B, RAC1, NCOR1, SMAD4, AJUBA, MB21D2, KDM6A, NF2, ARID2, NFE2L2, TP53, HLA-B, TGFBR2, CASP8, NOTCH1
Column: 12859_2022_4788_MOESM3_ESM.xls-Sheet2-Unnamed_13
Caption: is considered to be the best trade-off between sensitivity and specificity. This list contains **3**  Additional file3. The known driver gene lists used in this work

Genes (38): COL1A1, SMAD4, POLQ, PIK3CA, B2M, FAS, KMT2D, IFNGR1, NF2, NFE2L2, TP53, SIRPA, KMT2C, KRAS, FBXW7, ERBB2, TGFBR2, CASP8, PTGER3, POLE, HLA-B, EIF3E, ERBB3, MAPK1, STK11, CLIP1, CDK12, FAT1, NOTCH1, ARID1A, KLF5, PTEN, RB1, HLA-A, LATS1, MED12, BAP1, AKT1
Column: 12859_2022_4788_MOESM3_ESM.xls-Sheet2-Unnamed_14
Caption: is considered to be the best trade-off between sensitivity and specificity. This list contains **3**  Additional file3. The known driver gene lists used in this work

Genes (27): FOXA1, MECOM, KMT2C, IDH1, ERBB3, SPOP, KDM6A, MYH11, RHOA, CTNNB1, AKT1, BRAF, PIK3CA, SETD2, CUL3, KMT2D, SMAD4, PTEN, LRP1B, CDK12, APC, CDKN1B, ATM, RNF43, ZFHX3, TP53, HRAS
Column: 12859_2022_4788_MOESM3_ESM.xls-Sheet2-Unnamed_15
Caption: is considered to be the best trade-off between sensitivity and specificity. This list contains **3**  Additional file3. The known driver gene lists used in this work

Genes (11): LRP1B, GNAQ, CYSLTR2, PPP2R1A, SF3B1, APC, GNA11, FAT1, BAP1, EIF1AX, PLCB4
Column: 12859_2022_4788_MOESM3_ESM.xls-Sheet2-Unnamed_16
Caption: is considered to be the best trade-off between sensitivity and specificity. This list contains **3**  Additional file3. The known driver gene lists used in this work

Genes (15): PBRM1, EPHA2, CDKN2A, IDH1, FGFR2, ELF3, PIK3CA, BAP1, KMT2C, ARAF, KEAP1, TP53, KRAS, IDH2, BIRC6
Column: 12859_2022_4788_MOESM3_ESM.xls-Sheet2-Unnamed_17
Caption: is considered to be the best trade-off between sensitivity and specificity. This list contains **3**  Additional file3. The known driver gene lists used in this work

Genes (35): BRAF, KMT2C, NOTCH1, PIK3CA, TP53, CDH1, RAD21, NRAS, PTEN, KMT2D, RASA1, KEAP1, NSD1, FGFR3, KLF5, KDM6A, RB1, FAT1, FN1, HRAS, PTGER3, ARHGAP35, PRKCB, CUL3, MB21D2, LATS2, DROSHA, NFE2L2, FBXW7, CDKN2A, NF1, ARID1A, HLA-A, FGFR2, MAML2
Column: 12859_2022_4788_MOESM3_ESM.xls-Sheet2-Unnamed_18
Caption: is considered to be the best trade-off between sensitivity and specificity. This list contains **3**  Additional file3. The known driver gene lists used in this work

Genes (44): BRCA2, ELF3, BIRC6, RAF1, RXRA, RB1, PSIP1, RHOA, KLF5, CDKN1A, FAT1, KMT2C, H3C2, PTEN, CDKN2A, TP53, TSC1, KMT2A, ERCC2, HRAS, PIK3CB, ERBB3, ERBB2, TRRAP, PTGER3, ASXL2, SF3B1, KDM6A, CDH1, STAG2, ATM, ARID2, GRIN2A, CREBBP, FGFR3, NFE2L2, KRAS, KMT2D, PIK3CA, FBXW7, ARID1B, ZFP36L1, GNA13, ARID1A
Column: 12859_2022_4788_MOESM3_ESM.xls-Sheet2-Unnamed_19
Caption: is considered to be the best trade-off between sensitivity and specificity. This list contains **3**  Additional file3. The known driver gene lists used in this work

Genes (31): ARID1A, SPEN, B2M, P2RY8, KMT2D, BCL11B, NFKBIE, UBR5, DDX3X, STAT6, MYD88, SOCS1, XPO1, KDR, PIM1, HLA-B, BTG1, CCND1, PTPN6, ID3, UBE2A, CARD11, CD79B, STAT3, TP53, CREBBP, NFKB2, NOTCH2, IRF4, DGCR8, RHOA
Column: 12859_2022_4788_MOESM3_ESM.xls-Sheet2-Unnamed_20
Caption: is considered to be the best trade-off between sensitivity and specificity. This list contains **3**  Additional file3. The known driver gene lists used in this work

Genes (31): ATM, TP53, PTPRD, FAT3, EML4, BIRC6, TRRAP, CDKN2A, ERBB2, ARID1A, NFE2L2, PREX2, HLA-B, NOTCH1, TGFBR2, RB1, CDH11, FBXW7, SMAD4, GNAS, KMT2D, NSD1, PTCH1, PTEN, KDM6A, PIK3CA, ASXL1, EPHA3, KMT2A, PTGER3, SMARCA4
Column: 12859_2022_4788_MOESM3_ESM.xls-Sheet2-Unnamed_21
Caption: is considered to be the best trade-off between sensitivity and specificity. This list contains **3**  Additional file3. The known driver gene lists used in this work

Genes (36): NRAS, ARID2, PTEN, CIC, MET, PDGFRA, POT1, CDKN2A, IDH2, MYH11, PIK3R1, NOTCH1, MTOR, SETD2, KIT, FUBP1, SMARCA4, NKX2-1, KEL, ZBTB2, DNMT3A, ATRX, EGFR, RUNX1T1, TP53, PLCG1, ARID1A, PIK3CA, PTPN11, CDKN2C, NIPBL, NF1, MED12, IDH1, MAX, ARID1B
Column: 12859_2022_4788_MOESM3_ESM.xls-Sheet2-Unnamed_22
Caption: is considered to be the best trade-off between sensitivity and specificity. This list contains **3**  Additional file3. The known driver gene lists used in this work

Genes (30): NRAS, SMARCA4, RGS7, ARID1A, RB1, SETD2, CDKN2A, U2AF1, CMTR2, KRAS, ATM, ARID2, STK11, ATF7IP, RET, TP53, EGFR, KDR, PIK3CA, BRAF, CTNNB1, MB21D2, BTK, NF1, CIC, MGA, MAP2K1, FLT4, EZH2, KEAP1
Column: 12859_2022_4788_MOESM3_ESM.xls-Sheet2-Unnamed_23
Caption: is considered to be the best trade-off between sensitivity and specificity. This list contains **3**  Additional file3. The known driver gene lists used in this work

Genes (18): ARID1A, IRS4, RNF43, U2AF1, FAT3, CDKN2A, MAP2K4, LATS1, FAM135B, KRAS, SMAD4, GNAS, PIK3CA, SPEN, TP53, ATM, TGFBR2, KDM6A
Column: 12859_2022_4788_MOESM3_ESM.xls-Sheet2-Unnamed_24
Caption: is considered to be the best trade-off between sensitivity and specificity. This list contains **3**  Additional file3. The known driver gene lists used in this work

Genes (22): PIK3CA, NF2, KDM5C, ATM, MAX, SETD2, SPEN, STAG2, BAP1, SETBP1, PBRM1, RANBP2, PTEN, ATG7, VHL, ARID1A, MTOR, SF3B1, NF1, ASXL1, TP53, RAP1GDS1
Column: 12859_2022_4788_MOESM3_ESM.xls-Sheet2-Unnamed_25
Caption: is considered to be the best trade-off between sensitivity and specificity. This list contains **3**  Additional file3. The known driver gene lists used in this work

Genes (24): NFE2L2, KDM6A, BAP1, PBRM1, KRAS, ARID1A, KAT6A, MET, ERBB2, TP53, PRDM2, CHD2, SMARCA4, BRAF, PTEN, KMT2C, NF2, CUL3, NUP214, SETD2, DNMT3A, PIK3CA, TET1, STAG2
Column: 12859_2022_4788_MOESM3_ESM.xls-Sheet2-Unnamed_26
Caption: is considered to be the best trade-off between sensitivity and specificity. This list contains **3**  Additional file3. The known driver gene lists used in this work

Genes (21): U2AF1, LPP, PPP2R1A, PTEN, KRAS, PIK3R1, PIK3CA, ZBTB7B, RB1, HIP1, FBXW7, FAM135B, LRP1B, NSD1, PDGFRB, ERBB3, ARID1A, TP53, BCOR, CHD4, SPOP
Column: 12859_2022_4788_MOESM3_ESM.xls-Sheet2-Unnamed_27
Caption: is considered to be the best trade-off between sensitivity and specificity. This list contains **3**  Additional file3. The known driver gene lists used in this work

Genes (39): IDH1, FAT3, HRAS, QKI, DDX3X, PBRM1, PTPRB, KRAS, RB1, PPP6C, BRD7, GNA11, CDKN2A, RAC1, NRAS, KDM5A, CDK4, MAP2K1, KIT, TRRAP, POLQ, SETD2, TCIRG1, UBR5, SF3B1, RGPD3, CNOT9, BCL2L12, PRKCB, NF1, ZFX, RAF1, FANCD2, ARID2, TP53, BRAF, CRNKL1, PTEN, SRGAP3
Column: 12859_2022_4788_MOESM3_ESM.xls-Sheet2-Unnamed_28
Caption: is considered to be the best trade-off between sensitivity and specificity. This list contains **3**  Additional file3. The known driver gene lists used in this work

Genes (14): CTNNB1, FAT4, MEN1, SETBP1, RB1, BCOR, GNAS, ZNRF3, PRKAR1A, TP53, KMT2A, DAXX, NF1, ATRX
Column: 12859_2022_4788_MOESM3_ESM.xls-Sheet2-Unnamed_29
Caption: is considered to be the best trade-off between sensitivity and specificity. This list contains **3**  Additional file3. The known driver gene lists used in this work

Paper: PMC9281118 (part 1 of 3)
